Paper: PMC13669547
Source: Rummagene, which extracts columns of genes from supplementary tables. Genes are given as human symbols even where the study used another organism, and not in the table's order.

Column: v1.xml-Table_2-Proteins
Genes (18): ACE2, ADGRG1, AGR2, CDCP1, CHGA, CHI3L1, COL6A3, FABP1, GDF15, HAVCR1, IGFBP4, IL6, KLK4, LGALS4, MMP12, SNCG, TFF1, VSIG2

Column: mmc1.docx-16-Proteins
Genes (97): ACE2, ADAMTS8, ADGRG1, ADH4, AFP, AGR2, ALDH3A1, AMY2A, AMY2B, ANXA10, APLP1, BCAN, BPIFA2, BPIFB1, C6orf58, CA14, CA6, CCL19, CCL20, CCL7, CDCP1, CELA2A, CELA3A, CES1, CHGA, CHI3L1, CKB, COL6A3, COL9A1, CRH, CRISP2, CST1, CTRC, CTSB, DEFB4A, DNER, DPP6, DPY30, ENPP6, FABP1, FABP4, FCAMR, FGF21, FUOM, GAL, GAST, GDF15, GH1, GP2, GSTA1, GUSB, HAVCR1, HBZ, ICAM4, IGFBP1, IGFBP2, IGFBP4, IGSF9, IL1RAP, IL1RN, IL6, KLK1, KLK3, KRT18, LEP, LGALS4, LPO, LRRN1, MME, MMP12, MSR1, NCAN, NELL1, OBP2B, ODAM, OMG, OXT, PLA2G1B, PLAT, PLTP, PON3, PPY, RAB6A, RARRES2, RBP5, SCT, SHBG, SIT1, SKAP1, SPINT3, SSC4D, TFF1, TREM2, UMOD, VSIG2, WFIKKN2, XPNPEP2

Column: mmc1.docx-18-Proteins
Genes (100): ACE2, ADAMTS15, ADAMTS8, ADGRG1, ADH4, AFP, AGR2, AMY1A, AMY2A, AMY2B, ANXA10, APLP1, BCAN, BPIFA2, BPIFB1, C6orf58, CA14, CA5A, CA6, CCL16, CCL19, CCL20, CCL7, CCN3, CDCP1, CELA2A, CELA3A, CES1, CHGA, CHI3L1, CKB, COL6A3, COL9A1, CRH, CRISP2, CST1, CSTB, CTRC, CTSB, DEFB4A, DNER, DPP6, DPY30, ENPP6, FABP1, FABP4, FCAMR, FGF21, GAL, GAST, GDF15, GH1, GHRL, GP2, GSTA1, GUSB, HAVCR1, IGFBP1, IGFBP2, IGFBP4, IGSF9, IL1RAP, IL1RN, IL6, KLK1, KLK3, KLK4, KRT18, LEP, LGALS4, LPO, LRRN1, MME, MSR1, NCAN, NELL1, OBP2B, ODAM, OMG, OXT, PLA2G1B, PLAT, PLTP, PON3, PPY, RAB6A, RARRES2, RBP5, SCGB3A2, SCT, SHBG, SNCG, SSC4D, TFF1, TMSB10, TREM2, UMOD, VSIG2, WFIKKN2, XPNPEP2

Column: mmc1.docx-19-Proteins
Genes (100): ACAA1, ACE2, ACTN2, ADH1B, ADH4, AFP, AGR2, AGRP, ALDH3A1, ALPP, AMY2A, ANXA10, APLP1, APOD, APOM, BCAN, BPIFA2, BPIFB1, BST2, CA3, CA6, CAPG, CCL28, CD209, CELA2A, CELA3A, CEND1, CES1, CHGA, CHGB, CHRDL2, CKB, CNTN2, COL6A3, COL9A1, CPA2, CRISP2, CSRP3, CST1, CST5, CTSB, DMP1, DPP6, DTNB, EDA2R, FABP1, FABP4, FTCD, FUOM, GAST, GP2, GPD1, GRP, GSTA1, GSTA3, HAO1, HAVCR1, HPGDS, HSD11B1, HSPB6, ICAM4, IGFBP1, IL1RAP, IL1RN, ITGA11, ITGAM, KITLG, KRT18, LEFTY2, LEP, LGALS4, LPO, MB, MME, MYBPC1, MYL3, MYOM3, NCAN, NOS1, NPTXR, ODAM, OMG, OPTC, PGA4, PLA2G1B, PLTP, PNLIP, POMC, PPY, PTN, RBFOX3, SHBG, SIT1, TCL1A, THBS4, TREM2, TSPAN8, UPB1, VSIG2, XPNPEP2

Column: mmc1.docx-20-Proteins
Genes (99): ACE2, ADAMTS8, AFP, AGR2, AGR3, ALDH3A1, ALPP, AMY2A, AMY2B, ANXA10, ASGR1, BCAN, BGLAP, BPIFA2, BPIFB1, BST2, C6orf58, CA14, CA6, CCL19, CCL20, CDCP1, CELA2A, CELA3A, CHGA, CHI3L1, CHIT1, CLPS, CNTN5, COL6A3, COL9A1, CPB1, CRISP2, CST1, CTRB1, CTRC, CTSB, CXADR, DMP1, DPP6, FABP1, FABP4, FGF21, GAST, GDF15, GP2, GPA33, GUSB, HAVCR1, HPGDS, ICAM4, IGFBP1, IGFBP4, IL1RAP, IL1RN, IL6, IL7R, ITGA11, KLK1, KLK3, KRT18, LAMP3, LEP, LGALS4, LILRB4, LPO, LRRN1, MME, MMP12, MSR1, NELL1, NT5C3A, NUDT2, ODAM, OMG, PGA4, PIGR, PLA2G1B, PLTP, PNLIP, POMC, PPY, PRSS8, RAB6A, RARRES2, REN, RRM2B, SCT, SIT1, SKAP1, TFF1, TNFRSF10B, TNR, TREM2, TSHB, TSPAN8, UMOD, VSIG2, XPNPEP2

Column: mmc1.docx-22-Proteins
Genes (99): ACVRL1, ADGRG2, ADM, AFM, AHNAK, AMBP, APOE, APOM, AREG, B4GAT1, BCAN, BTD, C1QA, C1orf56, C7, CA12, CD276, CD302, CD59, CDON, CFP, CKAP4, CLEC12A, CLEC3B, CLEC5A, COL18A1, CRIM1, CSF1, DCN, DPP4, EDA2R, EGFR, EPHA2, ERBB2, ERBB3, ERP44, FAP, FN1, FSTL1, GDF15, GFAP, GFRA1, GFRA2, GGT5, GHR, GSN, HPGDS, IGFBP3, IL13RA1, IL1R1, IL6ST, ITGA11, ITGA2, ITGAM, ITGAV, ITGB1, KDR, KLKB1, LCAT, LIFR, LRG1, LRRN1, LRTM2, LTBP2, MCTS1, MEGF9, MERTK, MET, NCS1, NECTIN2, NEFL, NPTXR, OSMR, PEPD, PLAUR, PTGDS, PTPRF, PVR, RSPO3, SCARB2, SELENOP, SERPINA5, SERPINF2, SERPINI1, SHISA5, SNAP25, SPOCK1, SPON2, TGFBR1, TINAGL1, TNFRSF11B, TNFRSF1A, TNFSF10, TNFSF12, TNXB, TPK1, TTR, VGF, WNT9A
